Paper: PMC3118426
Gene lists read by software from the paper's tables and supplementary files (Rummagene). Names were converted to human gene symbols, whatever the organism studied; row order is not kept.

Column: v1.xml-Table_4-Gene1
Genes (27): MYBPC3, CRYAB, TNNC1, ILK, TPM1, ABCC9, SCN5A, TNNI3, TMPO, LAMA4, PLN, MYPN, DMD, TTN, LMNA, ACTN2, SGCD, TNNT2, ACTC1, RBM20, VCL, ANKRD1, MYH6, PDLIM3, EYA4, MYH7, DES

Column: v1.xml-Table_5-Gene_symbol
Genes (5): MYH7, DSP, LMNA, HFE, DMD
